Paper: PMC13600393
Gene lists read by software from the paper's tables and supplementary files (Rummagene). Names were converted to human gene symbols, whatever the organism studied; row order is not kept.

Column: v1.xml-Table_4-Alterations
Genes (13): AXL, BRAF, EGFR, ERBB2, ERBB4, FGFR1, FGFR2, HRAS, KIT, KRAS, MET, RET, ROS1
